Gene lists read by software from the paper's tables and supplementary files (Rummagene). Names were converted to human gene symbols, whatever the organism studied; row order is not kept.

Genes (1756): FSTL1, GOLGA8O, NR1H3, CCR7, BICDL1, NTN1, PIK3R5, SKI, PI15, ANXA2R, IL21R, RNASE7, DCSTAMP, MLIP, PALD1, TRAF3, FHOD3, NPFFR2, ZSWIM4, SOX7, IGSF6, IL3RA, CCDC85A, GABRB2, AKT1S1, NRP2, PCDHGA6, CEBPD, HSD3B2, REEP3, CXCL2, CACNG5, REEP1, CCDC121, GRK3, GUCY1B1, CTNNAL1, CORO6, RELB, ASGR2, GPR141, SEMA4C, SERPINA9, ABCD2, GAL3ST3, CCND2, BCL9L, HSPB7, CCDC85C, FCER2, SRC, ICAM3, GBP5, CEBPB, PCARE, ARAP1, TRIP10, ELOA, DCN, BMP4, FOLR2, SAPCD2, LRP5, DHRS3, RECK, SH3PXD2B, OAZ2, DCANP1, GUCA2B, TOX, FUCA1, NRG1, MLKL, TUBA4A, NUPR1, BMPER, IFNGR2, AGAP3, PLB1, ID1, NKX3-1, CLSTN2, TGFBR1, PRSS36, TMT1A, IL23A, SLC45A1, LRRC24, GCOM1, BID, PCGF5, PDGFRL, SATB1, GFPT2, RND3, CAPN11, PPL, GPRC5B, CLEC12A, ITGA11, PTGS2, DDR1, IFI44, EHD1, TGM5, ADAMTSL4, GPR35, PRKCQ, CSPG4, CGN, CEP85L, CAMK2A, MT2A, HS3ST3A1, CYSLTR1, OSMR, PROC, CAPN6, RCOR2, MPO, C13orf42, DRAM1, ADCY9, MMP16, CACNB4, GFI1, EPPK1, QTMAN, TWIST2, CCL2, MESP2, ENOX1, GPR156, FDXR, EDN2, RIMBP3B, SLFN11, ITGB7, H2AB1, IRAK2, SGTB, DENND2B, CPM, VSTM2L, HYDIN, ATG16L1, PLPPR4, ST6GALNAC3, DNAI3, IKZF1, EBI3, MARCKSL1, SP140, TAF4B, REL, SPHK1, ST8SIA5, CDR2L, SAMD14, NGEF, PROCR, WDR86, PTPRJ, PEAK1, TFEC, CXCR2, PHKA1, ECRG4, FAM135B, MTF1, TYMP, TAMALIN, SALL2, NTM, OR5B21, LHX2, CPAMD8, ABCB9, CXCL6, S100A8, TUBAL3, RASL12, TNNI2, S100A16, KRT16, GP9, DLX4, CYP3A5, C10orf105, PTPN22, CASQ1, SERPINA1, SH3RF3, PADI2, FN1, ADORA3, NLGN4Y, OPTN, CLDN23, PPP4R4, ACE, CXCL3, ACAP1, PLAU, CCL13, ANKRD29, CD83, STC2, ESAM, XKR7, GFRA2, S100A5, CCDC9B, OTOP1, KLRK1, HECTD2, APOBEC3H, LRFN5, PNOC, RBP7, CYLD, ATP6V1C2, TMEM154, SPINT2, VWDE, SRRM3, SLC1A4, LILRA2, TNIP3, SHISAL2B, P2RY2, CTNNA3, SEMG1, PRAG1, GALM, USP12, KIF26B, SPNS3, ID3, PERM1, CABLES1, AGO2, PLXNA1, METTL27, ADAMDEC1, STING1, NHSL3, HOXA6, CYP7B1, SIX3, PLPPR3, DUSP16, PLA2G15, CEBPE, LPAR5, C11orf87, KCND2, SPTSSB, CDH5, AHNAK2, LMO2, ATF5, FCHSD2, TMIE, ITPK1, PIM3, TRIM73, NT5E, ADGRD1, IQSEC2, LMO4, SLC11A2, GABRA4, FMNL1, GRAMD1B, SLC17A7, OTOA, IGSF22, SFMBT2, HIVEP1, NEXMIF, SMAD1, PRKCZ, CHRM3, PIK3C2B, LDLRAD2, HP, KCNMB1, SDK2, SPATA31C1, RS1, CPVL, KLHL4, CEACAM21, NBPF19, COL19A1, LACC1, WWTR1, MS4A14, NOTCH4, MUC5AC, FBP1, WARS1, C3, COMMD3-BMI1, ABLIM2, TNC, NKX2-4, FRMD3, TRIM36, SLC39A8, SULT1B1, VWA1, B4GALT5, CX3CR1, FAM86B2, HAPLN4, SLAMF7, KCNQ3, PPP1R27, SLC16A9, RGS14, APLF, CCDC27, CYTH3, PGA4, MYZAP, ABCC3, TAFA3, DAZL, ABHD14A, HTR7, DRD5, SKIDA1, KCNQ1, ARHGAP23, C3AR1, KANK2, P2RY14, LFNG, ETV3, LGALS9C, GABBR2, RAI14, SAT1, SQSTM1, RIMBP3, SENP6, NFKB2, SUCNR1, IGFBP4, SUSD6, HHEX, NGFR, CCR9, OR2W3, TERT, NOL4L, SPN, NR4A3, RFLNB, LSP1, MSANTD3-TMEFF1, EMILIN3, RASSF7, RAMP1, RGMA, DST, CABYR, DMXL2, ALOX5, MYBPC3, DNASE2, TRPM5, MACC1, ADM, CHST7, PRRX1, ANXA8, GOLGA8M, NLN, SEMA3A, TRPA1, POPDC2, TNF, LAMP3, SCNN1A, ALPK2, RHOQ, PTP4A3, KCNQ4, PDK4, CDK5R1, MDGA1, VASN, MLLT6, SLFN13, BMP6, FOXO1, MTUS1, GPR157, CXCL14, DMTN, SYNGR3, B3GNT8, SLC2A6, POC1B-GALNT4, GCSAM, FRAT1, ATP10B, HTR1B, NRARP, FAM180B, NOX5, CD58, CCNA1, TBX20, LZTS3, ATP2A3, PRAM1, SERHL2, LPO, GASK1B, P2RX7, GOLGA8Q, DTX1, FKBP5, MYOZ1, PCLO, MRAS, SCN1B, LONRF1, IL17RE, CYP2E1, CRYGN, ARID5A, STAR, GOLGA7B, RASGRP2, RFTN1, APOBR, FGL1, MMP8, ADGRE3, RNASE6, HOPX, TOX2, IMPA2, JAM2, ANK1, RUNX3, VCL, TNFRSF4, BEND7, FGR, ENPP2, PPP1R17, GABRA1, PDK2, MMP25, ABHD14A-ACY1, SYTL1, BIRC7, RHOBTB2, FBRS, PIM2, BARX1, CLCN4, PSTPIP2, GKAP1, C1orf226, KDM6B, MT1X, FAM151A, VWA5A, TMEM131L, TUBB4A, TMEM144, SLC41A2, ADSS1, NEK10, ATP6V0D2, DBP, GOLGA8N, DMRT2, ENTPD2, PAK5, POU2F3, LY9, ALOX5AP, CFH, ABHD6, ARMH1, AQP7, TMC8, SV2C, HES4, CLDN3, TXLNB, LOXL2, HSD3B1, FGD4, LILRA1, ESPN, COL14A1, ANO5, ITGA7, ANKRD1, FTH1, AQP3, SYTL3, ABTB2, TNFRSF11A, SDS, VIPR1, ME1, SEMA6D, DNAJB5, MCUB, LRRC8C, DHDH, STON2, TRPC5OS, AQP9, RGS7BP, B3GNT3, NRGN, PALM, PLXNA2, HMCN1, SLC2A10, POU2F2, ACAD11, MMP1, PEA15, TMEM132A, BCAN, CDHR4, IL7, KCNA3, PLCB1, PCP2, SERPINI2, SLC34A2, GALR2, CD14, CAMK2B, GNG12, ETV3L, ANTXR1, EVPL, KCNMA1, CIMAP3, NUP210, JCAD, BTG3, MMP12, RNF144B, SLC28A3, PALLD, PODXL, EPS8L3, SIGIRR, SLC7A8, CXCR4, FMNL3, ABCB1, RASD2, ANKRD55, MIF4GD, NOXA1, CEACAM16, NECTIN3, EDNRA, PRH1-TAS2R14, DHRS9, MYH11, ARHGAP31, SCT, TMEM138, ST3GAL4, ADRB2, ZC3H12C, PCDH9, CAVIN4, TNFSF15, THSD7A, SPTA1, CNTN4, TMEM53, TRERF1, MYO1G, LRRC4C, GRIN3B, ECE1, DCLK2, ADGRG6, ARRDC5, LDLRAP1, MFSD2A, ALDOB, PTGFRN, VSNL1, STARD4, SOX4, ARL4C, CD274, ABTB3, NR2C1, CHN2, NOS1AP, CCL4L1, SPNS2, HGF, ITGA3, SYT4, ITGA2B, SEMA4D, TNFAIP6, COL26A1, ANKRD44, COLGALT2, ISG20, NFKBIB, CD6, SH2D2A, RBBP9, ZNF521, CYP27B1, RAB11FIP5, GEM, IL10RA, ADORA2A, FLRT1, LYN, PTPRN2, CDK15, PLCL1, GRAMD1A, EPAS1, CD1D, PRKD3, INHBE, IRX6, STC1, OAF, DYSF, LRRC15, DLX3, IQSEC3, NEBL, APBB1, GJB2, MYO10, LAMB1, RAB3C, CXCL12, EPOP, ARHGAP22, MPEG1, CD34, CCL3, FA2H, IGFBP7, TMT1B, SAMD11, EFR3B, DPEP1, NR2F2, PAQR9, BLNK, NAV3, RYR1, CORO2A, MAP3K8, OSBPL5, PRDM1, ICAM5, GPC4, F13A1, CD38, CLEC17A, MYO18A, GUCY1A2, TTC7A, ENHO, FER1L6, TEX11, PDE7B, DUSP9, GHRL, RAP2C, GRIK2, ZBTB7C, ADA, NAV1, SLC26A11, RAB39A, SHROOM3, PRLR, DLC1, KCNG1, EPHB3, ATP2B4, TMPRSS9, ACOX2, CCDC184, DDX60L, SOD2, KLHL5, NOTCH3, SELENOP, OTULINL, FGFR3, PPFIBP2, HIVEP2, SHROOM2, TNIP1, ANKUB1, SORT1, TSPAN5, IGFBP6, GUCY1A1, GALNT12, ARHGAP18, TIPE3, RORB, AMPD3, BIK, GPR132, CYP27A1, GP1BA, TRPM8, ARHGEF16, RND1, GJA3, CEACAM6, IL1A, SGSH, NUDT7, CCL1, PNPLA1, PTPN13, COL9A1, HOXA13, NCALD, TUBA8, GLDN, FBXO15, TRNP1, ALAD, PACSIN1, MB, EDNRB, ACP2, HS3ST3B1, ZBTB16, GDPD4, FGD5, FJX1, ZMIZ2, PRICKLE2, SLCO2B1, FIBCD1, TMEM255B, ITGB1BP2, STK32C, TMEM178A, TRIM47, BHLHE41, RUNX1T1, AHR, POM121L2, AMPD2, NFKBIA, NKX6-3, POGLUT2, EGLN3, RTN4RL1, FEZ1, SGCE, EEF1A2, TTYH2, ANKRD33B, RARG, C5AR1, EXTL1, HIF1A, GXYLT2, SCN4A, MCEMP1, RCN1, KRT17, TRAF1, OIT3, VSIG8, SNCG, PLA2G4C, RASL10A, ARHGEF37, VSIG4, SIGLEC16, CD40, SLC1A7, ZFHX3, CRTAM, FAM13A, PLAAT3, SBK3, CTSG, TJP1, CYP26B1, PRSS35, MAP7, GPR34, TNIP2, DAPK2, BSPRY, CACHD1, PCM1, B3GALT4, IL1B, SLIT1, TBC1D3C, PMEPA1, MCOLN2, BACE1, TFAP2A, NUAK2, SCML1, TMEM71, DPP4, GLIPR2, CDH1, CXCL13, EPHB1, ACACB, SRGAP3, PLA2G2F, TMEM171, PLXNA4, PDE4B, ECSCR, PDGFC, LRRC73, CNPY3, FAM186B, NCAM1, LIMD2, ARFGAP3, BIRC3, PRDM6, ABCA6, ARMC3, PTCRA, MAMDC2, TIFAB, CDH3, SYNE3, TMEM61, GRAP2, MGLL, SNN, MGAT4C, SLC43A2, CAMK2G, PIK3AP1, NYNRIN, TLR2, TCHH, N4BP3, KCNH4, HK3, ANKRD35, CCRL2, CPED1, SOX13, RASGEF1B, CD80, KIAA0040, FILIP1, CFAP410, MAML3, CRACD, LTA, NTRK1, SNAI1, CRISPLD1, FRMD7, PRDM13, MMP7, LMTK3, PRTG, RHBDL3, STAG3, TMEM200A, HCAR3, SLC38A12, ADRA2B, CLEC5A, TSPAN32, GULP1, XCR1, MTUS2, CPNE4, FUT7, HGD, NT5C1A, TMEFF2, NCCRP1, MAPKAPK3, EVA1A, ESRP1, MPST, SWAP70, ACVR2A, LIMS2, PRUNE2, FGD6, KCNT2, CAMK1, SAMD3, TNFSF11, EPB41L1, LRRC32, DNM3, TNFRSF10B, SOCS1, ADGRL1, ESYT1, ZDHHC2, PLEK, MCTP1, COL6A1, C1orf162, POGLUT1, IRAG2, MCTP2, WHRN, DDIT4, OPRL1, PLP2, OLIG2, JADE2, CAMK4, RHOB, RARRES1, KALRN, CHST13, DEFB1, CORO2B, SLC13A5, GLIS3, CYB561A3, RAB20, IL2RB, RASGRP1, IL36G, ADAM12, SPRY2, SMYD3, SPATA13, FXYD2, MPP3, TRIM71, SLFN5, AOC1, NID2, RNASE13, CH25H, MET, TMEM176A, SCAMP5, EOMES, CLEC3B, PRMT1, OSGIN1, SMTNL2, CASR, SLC18A1, MNDA, CLEC6A, SYNPO2L, ITGA1, CHIT1, MAGIX, BACH2, GSAP, SCG2, FOXO6, CELSR2, ADM5, NPR2, IL12B, KRT15, MYH14, ATP2B1, CD48, TMEM88, HCN2, STK26, SULT1A2, PCED1B, PLEKHA1, PLEKHN1, COL8A2, BSN, PTGIR, TTBK1, CHST2, MMP9, PBX4, PDGFD, TEAD2, CCR2, WWOX, PLA2G7, ADCK2, MEGF10, HEY2, ACADM, SIRPD, EFNB1, ZNF311, CCL3L3, CD22, TIGD3, PLA2G2D, SH2D1B, HMOX1, NR4A1, CBLN3, RTN4R, CXCL1, EPHX4, CACNA1G, TWIST1, SV2A, INKA1, SPINT1, KRT80, PTGER4, ALDH1A2, GRIK1, MLNR, SNTA1, PLD4, EPB41L3, ESYT3, KCNH8, SIT1, NFKBIE, PLAAT4, ADCY6, COL6A5, LYVE1, TBC1D4, TNFSF14, DEF6, DBNDD1, SEL1L3, KHK, ZC3H12D, IFNAR1, PRSS57, PTGER1, FOXS1, RNASE1, ALOX15, TXNRD1, FPR2, PTX3, MAPK10, SLC4A7, CACNG4, STARD10, BCL11A, ELAVL4, LGALS12, ISOC1, LTC4S, NES, KIT, BATF3, S1PR5, PDLIM1, HCK, MSRB1, EPHA1, STRA6, P2RX5, KYNU, PYROXD2, CDC42EP2, PYCARD, FRK, ABCA2, HILPDA, KRT7, CNKSR3, PDLIM7, ICAM1, TESC, PDE9A, IL4I1, BMI1, TNFRSF9, ITLN1, IL36RN, PRR18, RSPO1, ALDH1A1, STUM, ATP8B1, DUSP2, ID2, CARD11, TPM1, TCEA3, LYRM4, CYP46A1, FGL2, GSE1, RAP1GAP2, DNASE1L3, EFCAB3, SPATC1, PLXNC1, FLRT2, TREML1, AICDA, LDHD, SIAE, CREB3L1, SLC4A4, SMARCA1, TREML4, SHISAL1, HDHD3, TBX3, ST3GAL2, POPDC3, JPH4, HPCAL4, MEGF6, CCL20, DDIT4L, CSRP2, MYCL, ANXA9, OLFML3, TRIM74, CD180, B3GAT2, LMO1, KIRREL1, SEMA4A, SLCO4C1, TREM2, PLEKHG5, LYPD5, GNG7, IRAG1, SH3TC2, ERICH4, CLEC10A, LILRB2, BCAR1, CCR1, WTAP, AKR1C1, LINGO3, G0S2, RAB30, DISP2, DAB2IP, PLVAP, NFE2L3, ABCA1, MS4A7, CAPN3, TFPI2, IER3, CCR5, LRG1, RGS4, CTNNA2, PDE6G, SLC11A1, SUSD3, PLXDC2, DPEP2, METTL9, PTGDR2, TCF7L2, BMF, CDS1, CASP5, IDO2, DEPTOR, LINGO1, BANK1, C1orf116, ACTN1, TPPP3, UBXN10, CPNE2, P2RY12, SBSN, MBNL2, TMCC2, BMP8B, C16orf54, SLIT2, CCL21, ACY3, PTGER2, MAP3K7CL, NPY, DZIP1L, CLEC4E, NOD2, DLL4, CA3, PPP1R14C, RGL1, TNFAIP3, SNAPC4, MANSC1, HOXA5, NPTX2, AMIGO2, CITED2, MAPK11, ACOD1, CYTIP, TUBB3, GOLGA8R, S100A4, CALHM3, TLR7, KIAA0930, ROR2, CXCL11, TLX1, GPIHBP1, COL6A2, PHACTR3, DUSP7, ACSM5, DTX4, TCN2, CISH, KCNIP1, ADCY4, PSD3, SH3RF2, TICAM1, LAMA3, KIR2DL4, NAPSA, P2RX1, LPXN, OASL, PECR, ANO8, CD37, CDCP1, TNFAIP8, TP53INP2, SLC27A2, LMO3, ZFP69B, TIFA, CDC42EP3, TAC4, RRAD, TLR8, SESN1, ZNF280A, PILRA, PPIC, PPM1E, B4GALNT3, ING2, SLCO3A1, SLC12A7, CKLF, LDB2, LRRC75A, HACD1, MTHFD2, LAD1, MAFB, FCMR, CEACAM1, BCL6, S100A12, ADAMTS4, SGK1, MSANTD3, GOLGA8T, TMEM158, C11orf21, TRIB2, OGFRL1, ATP2B3, DPYSL4, CXCL10, SLC15A3, SLC25A27, BBOX1, GDA, TMIGD3, TDRD6, SLC6A12, PKDCC, ALPL, CRIM1, IL7R, TFAP2C, TRIM58, PELI1, MAST1, ANKRD22, CIMAP1C, KLRC3, PKIG, ADGB, GK, CCDC182, RGCC, MPZL1, AVPR1B, TBC1D2, ARHGAP24, HIC1, SYNM, ERP29, STAT4, CDKL1, POU3F1, USP2, IL18R1, CLVS1, ENAH, PLEKHH1, PLAGL2, FLT3, TBX6, NINJ1, LRRN1, AKR1C2, RTN1, PDGFRA, CRACR2B, LRP12, RHBDF1, GPA33, ADIRF, LNX1, RUFY3, PEAK3, CCL3L1, PPP1R3B, PPP1R3C, TMEM52B, PLA1A, ZAP70, PARM1, NFE2, HLA-DMB, NFIA, NFKB1, TNN, COL21A1, ARMC12, CARNS1, LIF, NTSR1, CCDC57, CD82, SKIL, PTPRK, CLCA2, C1QC, PTGFR, TNFRSF25, CARHSP1, CXCL9, CHST15, PPM1J, NR2F1, ZBED1, HCAR2, CD300H, PXDC1, CLMB, KLRC4, IGDCC4, IKBKE, CASK, TSPAN2, SLITRK5, SDSL, AEBP1, CNGB3, OSBPL6, MAP1LC3A, CCL22, SERPINB7, C1S, NOS2, USH1C, C1QTNF1, ZFYVE16, CYP1B1, UNC13A, PIR, CCDC71L, LUM, RGS6, CARMIL3, ATP10A, SSH1, NREP, MYPOP, UGCG, EMP1, NHS, NANOS1, C22orf42, NUCB2, C3orf52, TSHZ2, RAG1, NLRP1, SAMTOR, MAP2K3, MOXD1, NWD2, AFF3, TEX2, ADGRF5, MMP15, SORCS1, ITGAV, PTGDR, JUNB, TMEM215, SERPINB9, ERMP1, TIMP2, SERPINA2, TSPAN10, GPR55, SH2D3A, DLG3, MAN1C1, RET, SLC7A11, RAB11FIP4, MYEOV, KAZALD1, IGFBP3, SERPINB2, SNAI3, COL24A1, TCF23, MLC1, ADGRE1, CSF3R, APOO, UPB1, BCL3, P3H2, TBC1D10C, BEAN1, BFSP1, MAFF, IFI44L, NR5A2, SLC25A35, FNDC1, AKR1C3, SMPDL3B, NFE2L2, RIPOR2, ITGA6, COL8A1, SIGLEC12, CNTNAP1, GP1BB, GASK1A, IL24, B3GNT7, FLVCR2, FN3K, PLK3, MEOX2, SIRPG, ADGRG5, BEND5, SPP1, CASZ1, RXFP1, CFAP119, TSPAN15, YPEL3, PLCB4, CD44, DMD, GPR176, WDR49, EVPLL, GALNT16, PCDH17, SYT2, ADD3, TM6SF1, ZC3H12A, PFKL, QPCT, ZNF385B, CCL19, PRKAR2B, EDN1, NGF, MROH6, SCARF2, ITGB8, ADAM23, MT1E, CDHR5, PPFIA2, FAS, ACHE, LOC728392, TENT5C, FSD1L, CREB5, COL22A1, ENTREP1, NAMPT, SEMA3C, COL7A1, GPX3, NME8, CA2, DPF3, DKK2, DCLK3, LHX1, LGALS2, LILRB5, ICOSLG, EFCC1, KDELR3, CAMSAP3, BTG2, PIGR, GOLGA6L6, GABRE, SNX11, SIM1, KLRC4-KLRK1, CLEC4D, ITM2C, VSIG2, TTLL4, ANO3, TNFRSF8, NECAB2, FBLN5, PCDH8, TMEM119, TP73, MGST3, IL18RAP, ADRA1D, MYBPH, GCNT1, GPAT3, FANCE, EFNA5, CIDEB, VEGFC, SORL1, TNFRSF1B, SLC39A14, AQP8, KRT14, ARHGAP5, CLEC4A, SNAP25, TPRA1, GCH1, RETREG1, ZNF697, SLC29A3, KRTAP5-1, CENPV, CCL8, BCL2A1, LYL1, HOXA2, SYNGR1, KLK1, ABCB11, CAPG, MARVELD2, LOXL4, TSPAN7, LILRA6, GRM4, PLEKHA6, CLIC6, MOBP, PDE8A, ELFN2, ARHGEF28, PDE6H, TMEM221, NIM1K, FCAR, GRINA, MS4A3, OSBP2, PSEN2, MYADM, PTAFR, OLIG1, ASRGL1, OXCT2, GIMAP6, RASL11B, SLC16A14, MB21D2, FES, NABP1, RAPGEF1, GPR85, ROBO1, UXS1, CAVIN3, HLA-DQA2, DBN1, TPD52L1, STAT5A, NPTXR, FXYD5, STX11, CACNA1E, OSBPL10, SIGLEC11, ADORA1, ADAMTS15, HERC1, PELI2, ADAMTS17, PLSCR4, CCR3, MMP23B, TTC9, CBFA2T3, ACSL1, FAM81A, NLRP12, TMEM37, HLA-DRA, MARK1, ITGAM, CCL4, VAT1L, RNF19B, CLDN1, NFKBIZ, BIN1, ROBO4, TNFAIP2, WNT5A, ELN, PPIF, NEGR1, PLCXD2, FAM131B, ZNF683, GPR68, TDO2, STK17A, IER5, AHDC1, COL5A3, GAREM1, SHMT1, CCL24, PGLYRP2, RNASE3, C11orf52, CXCL8, GYG2, OCSTAMP, UBTD2, ADAMTS1, RIPK2, GOLGA8H, VCAM1, SERPINE2, MAS1, LHFPL6, NCF1, GPER1, MSC, ANXA4, TNFRSF18, TGFB1I1, HES1, IGSF3, SLC1A3, CCM2L, CCL4L2, TUBB2A, COL9A3, LOC102724594, ITGAD, PNPLA7, NPTX1, BDKRB2, SOCS3, VPS37D, STARD13, LILRB1, RSPO4, P2RX6, CHAC1, FCAMR, MAP2K6, SLC26A9, DUSP1, ADGRV1, SCN4B, HRC, NHERF1, LGI2, GIMAP4, FABP6, MARCKS, C1QB, IL32, RGS8, KLHL30, CFAP91, SHISAL2A, MYBPHL, TMEM121B, CELSR3
Column: pone.0241932.s003.xlsx-C-VS-S_DEseq2_Method_GeneDiffEx-Symbol
Caption: 0.05 were identified. There were 820 upregulated and 962 downregulated genes (S1A Fig and **S1 Table**)  (XLSX)  Click here for additional data file

Genes (817): MLIP, CAMK2A, NEBL, HLA-DQA2, TMEM176A, MMP1, CDC42EP3, PTGER4, ANKRD1, MPZL1, SNAP25, RASL10A, AMPD2, HLA-DRA, TNIP3, LMO4, MMP25, PLEKHA1, TLR8, OGFRL1, LAMP3, KCNH4, PRR18, LRFN5, MT1E, GEM, ANKRD22, COL8A1, SPATC1, SLC34A2, SLC16A9, SERPINE2, DLC1, QTMAN, CH25H, NID2, B3GAT2, PDE4B, RNASE13, IFNGR2, PTX3, CACNA1E, DCN, CYP1B1, LDB2, ZC3H12C, MAPK10, TMEFF2, MCOLN2, COL6A1, NAV1, PLCB4, CYP26B1, FBLN5, NTN1, IL36G, PLXNA1, MEGF6, IL21R, NFKBIB, GPR35, TNFRSF9, SLCO3A1, PEA15, CGN, LHFPL6, CPNE4, IL18RAP, EFNA5, HCK, TSPAN7, TXLNB, BCL9L, ST3GAL2, RUNX3, CABYR, SNN, LONRF1, GRIK1, ARHGAP24, AKT1S1, SNAPC4, TNFAIP3, COL7A1, CACNG4, OLIG2, APLF, BCL11A, RELB, MRAS, CRTAM, GLIS3, CELSR3, DUSP2, ENOX1, MTF1, TMEM119, SWAP70, HMOX1, BCL3, MMP23B, PPP1R17, SLC4A4, PAQR9, P3H2, TRPA1, PILRA, MYH11, SH2D3A, GK, WNT5A, SERPINB7, GPR85, SCN1B, RORB, TNC, SUSD6, PTPN13, CD274, TSPAN15, CXCL8, FJX1, GNG12, NPTX2, OSGIN1, RND1, RS1, RAB20, POPDC3, PLCL1, P2RX7, CYLD, STC1, PIR, EPB41L3, HECTD2, BMPER, AHR, CCL3L3, RASGEF1B, STX11, BCAR1, MFSD2A, MSANTD3, GPR176, LACC1, SKIL, LILRB2, IL1A, MT1X, FGL2, MSANTD3-TMEFF1, CDH1, FKBP5, SEMA4A, BID, ADORA2A, CCDC85A, TP53INP2, GJB2, GPR157, MAFF, ARHGAP31, PIK3AP1, DNAI3, TFPI2, EPOP, LRRC4C, ST3GAL4, SHISAL1, IFI44L, FOXS1, ARHGAP22, LZTS3, ANKRD33B, GPR132, FAM151A, LINGO1, GRIK2, PLAU, MTHFD2, CBLN3, SLC39A14, PTGS2, ETV3L, SLC4A7, CXCL2, CD44, PXDC1, TRAF1, TRIM47, SCN4B, TNFRSF18, MESP2, KDM6B, PKIG, GRINA, RARRES1, TJP1, TMEM171, GPX3, CLEC4A, FSD1L, HIF1A, STAT5A, ATF5, TMEM132A, STK17A, IL36RN, RCN1, LRRN1, ITLN1, HIVEP1, MAP3K8, CHST2, SAT1, CPM, ADGRV1, PRTG, PMEPA1, FCHSD2, PCDH9, SEMA3A, CEBPD, PTAFR, GFPT2, LILRA1, ANO3, FSTL1, CD300H, IL12B, NRP2, ITGA6, TRIM73, NBPF19, WTAP, LYN, NFKB2, RAB30, HIVEP2, C3orf52, CCDC57, FXYD2, RHOB, TNFRSF8, RIPOR2, ARHGAP23, CLEC4E, MYO10, PBX4, ABCC3, PLXNA2, GSAP, SLC11A2, MACC1, TUBB2A, PLXNC1, BDKRB2, IL1B, RND3, CNGB3, ATP10B, SLC39A8, TMEM88, SERPINB9, HCAR3, TSPAN10, CHST15, ACVR2A, MAP2K3, ABCA6, PARM1, IKZF1, MARK1, SMAD1, EHD1, MCTP2, EBI3, C1QTNF1, TAMALIN, ZAP70, AQP9, NFKBIE, HES4, CACHD1, CXCR4, ELOA, S100A8, MGLL, CD58, SLC41A2, LHX2, SLFN5, BCL6, ALPK2, SLC15A3, DTX4, FLRT2, ARAP1, SLC28A3, NFKB1, TFAP2A, GP1BA, SOCS3, PIM3, TLR2, CD82, FEZ1, NOS1AP, AGAP3, ISG20, TMEM131L, PPFIBP2, SLC25A27, CACNA1G, SSH1, CCL2, LRP12, MMP8, CXCL14, PCGF5, GASK1B, DDIT4, ARFGAP3, GPR141, TCF7L2, STAT4, ATP2B1, XKR7, NFKBIA, C3, ACOD1, CREB3L1, UGCG, NAMPT, APOO, BCL2A1, ADAMDEC1, ADGRF5, RGS7BP, AMPD3, CFAP91, JAM2, SLC7A11, ZNF697, CD34, TREML4, C1QB, PTGDR, CCRL2, EFCAB3, NOTCH4, DAPK2, SCML1, TNFSF15, ROBO1, ALDH1A1, MS4A7, HS3ST3A1, CLEC4D, LOXL2, DDR1, STARD4, FCAMR, SPTA1, DUSP1, TMEM200A, SEMA6D, LNX1, CCL4L2, ANO8, MB21D2, TDO2, TNIP2, LILRB5, GUCA2B, TPRA1, TYMP, PFKL, NCF1, CLEC5A, JADE2, CDC42EP2, RUNX1T1, MT2A, SERPINA1, IFI44, TNF, CCL8, DMXL2, DTX1, TNFRSF4, FTH1, GHRL, MSC, PTGER2, MARCKSL1, CYTIP, SNAI1, AHDC1, ABTB3, STARD10, POC1B-GALNT4, ARL4C, CEBPB, CYP27B1, NOTCH3, CASP5, SNX11, COLGALT2, SMARCA1, SAMD14, ZC3H12D, HS3ST3B1, PCDH17, AGO2, TRIM36, NRG1, FNDC1, ACSL1, PELI1, PLK3, LAD1, HTR7, NINJ1, SH3PXD2B, BTG3, IL4I1, NLGN4Y, IFNAR1, SRC, MS4A14, CSRP2, COL9A1, CXCL3, COL5A3, CLIC6, GJA3, RAPGEF1, TNFRSF1B, CASQ1, SPHK1, FRK, MYEOV, HCAR2, MAS1, KCNG1, PRICKLE2, PTPRK, HILPDA, DNASE1L3, DCANP1, INHBE, NR4A1, ADAM12, S100A12, NFE2L2, TMEM138, TIFA, MPEG1, CYB561A3, SGTB, IL10RA, CRACD, P2RY2, LHX1, NLN, ITGB8, HSD3B2, CCL3L1, OCSTAMP, NR2F2, IKBKE, CCL4L1, IL7, TFAP2C, CAMK4, ITGA1, CLDN1, MET, RNF19B, CXCL6, CLEC17A, TIFAB, NR4A3, CNTNAP1, SLC43A2, G0S2, CNKSR3, GUCY1B1, CXCL13, PPP1R3C, ADGRE1, GCH1, REL, PSTPIP2, PLPPR4, C11orf87, TXNRD1, NGF, LTA, GUCY1A2, SMTNL2, ADAM23, COL6A5, PDGFRA, PTGIR, RAB3C, COL19A1, CD48, CD14, HIC1, WARS1, SYNPO2L, TAF4B, SYNGR3, ADM, IER5, ZMIZ2, UPB1, MARCKS, LRRC15, SGK1, TTYH2, ZSWIM4, PLEK, POGLUT2, RAI14, CCDC71L, NWD2, JUNB, ETV3, POGLUT1, GPR156, CFH, SAMTOR, PDE8A, ABCA1, ICOSLG, ENTPD2, CXCL1, AICDA, PEAK1, CEP85L, LILRA6, C3AR1, C1orf226, NCCRP1, CLEC6A, TRIP10, SYT4, ELN, NCAM1, BTG2, POPDC2, SH2D1B, FRMD7, NPFFR2, PDE6H, CXCL10, IGDCC4, N4BP3, SERPINA9, PIK3R5, OPTN, IGSF3, NFE2L3, OAZ2, CLCA2, CASR, PRKD3, KRTAP5-1, USP12, CCL13, NHS, CHST7, UNC13A, PPIF, GBP5, RRAD, MYPOP, KCNA3, CCDC184, RUFY3, TICAM1, NAV3, PLA1A, ACHE, FCAR, IRAK2, RHOQ, OR5B21, FAS, CCL4, MUC5AC, CYP7B1, EVA1A, CCL19, FMNL1, GRAMD1A, FAM86B2, TWIST1, FBRS, LAMB1, RBBP9, DUSP16, NECTIN3, ZFP69B, ACP2, NEK10, LPXN, FMNL3, MAFB, MMP9, CD83, CREB5, TSHZ2, IL32, CCM2L, PRSS35, SV2C, HES1, NOD2, ZFYVE16, VSNL1, ZC3H12A, DNAJB5, ELAVL4, CCL1, PSD3, PRRX1, NR1H3, CCR7, PLAGL2, CD40, COL24A1, SERPINA2, HERC1, FGR, ADA, BHLHE41, POU2F2, ICAM1, LUM, ME1, IL7R, GDA, OLIG1, SHROOM3, CXCL12, NANOS1, PPFIA2, RIPK2, TUBAL3, MLLT6, IGFBP3, QPCT, BIRC3, NME8, LFNG, KYNU, MGAT4C, BMF, PLVAP, CFAP410, TNIP1, PI15, CAVIN4, CEACAM16, LIF, IRX6, TNFAIP2, TPPP3, PRDM13, LGALS2, MYCL, RASGRP1, SLAMF7, IL23A, MMP7, IL18R1, CRIM1, PLA2G4C, EDN1, SH3RF3, STRA6, DLL4, EDN2, RFTN1, GPR68, ARHGAP5, RNF144B, SIM1, MMP12, ADM5, PIM2, MARVELD2, PTPRJ, RAP2C, CCR9, FN1, UXS1, DAZL, KRT7, CXCL9, SLC1A3, CHAC1, LIMD2, SBSN, ABTB2, NRARP, TNFAIP8, STC2, RTN1, DRAM1, CACNG5, TRAF3, LYRM4, CCL20, MYBPC3, SOX7, EDNRB, SYTL3, GPRC5B, PRDM1, RGL1, NFKBIZ, FAM186B, SOX4, TTC9, MCTP1, GXYLT2, KLHL5, RAB39A, SLC2A6, FLVCR2, MEOX2, TTLL4, STK26, FABP6, HGD, IER3, LILRB1, TBX20, SGCE, TFEC, OASL, LRRC24, CYP3A5, NOL4L, ECRG4, VEGFC, SQSTM1, ING2, SOD2, VCAM1, SDK2, CPAMD8, TLR7, ISOC1, CD38, SEMA3C, DPYSL4, PPP4R4, SLIT2, ALPL, PTGFR, PDE6G, UBTD2, CXCL11, TNFRSF10B, CCL3, MYO1G, CD80, NABP1, TDRD6, ADGRE3, PRMT1, PLCB1, COL6A2, CYP27A1, ZBED1, TNFAIP6, GRK3, C1QC, LRRC73, RNASE7, TOX, NIM1K, SPATA13, B4GALT5, ARMC12, H2AB1, ITGAV, SLC18A1, ICAM5, PLA2G7, HSD3B1, ROR2, DST, TTBK1, ECE1, C5AR1, ABHD6, ALDOB, MAPK11, GUCY1A1, CTNNA3, SOCS1, IDO2, SAMD3, PNPLA1, C22orf42, LRRC32, MAP1LC3A, CDH3, BMP6
Column: pone.0241932.s003.xlsx-up-Symbol
Caption: 0.05 were identified. There were 820 upregulated and 962 downregulated genes (S1A Fig and **S1 Table**)  (XLSX)  Click here for additional data file

Paper: PMC7647456 (part 1 of 2)
